Gene lists read by software from the paper's tables and supplementary files (Rummagene). Names were converted to human gene symbols, whatever the organism studied; row order is not kept.

Genes (49): KRT26 KRT35 KRT72 KRT78 KRT79 KRT76 KRT23 KRT8 KRT19 KRT15 KRT85 KRT36 KRT27 KRT1 KRT20 KRT17 KRT38 KRT73 KRT18 KRT83 KRT12 KRT71 KRT25 KRT24 KRT2 KRT14 KRT10 KRT5 KRT75 KRT32 KRT34 KRT9 KRT82 KRT74 KRT86 KRT7 KRT3 KRT16 KRT31 KRT84 KRT40 KRT77 KRT80 KRT39 KRT28 KRT37 KRT13 KRT81 KRT4
Column: 41467_2025_58218_MOESM4_ESM.xlsx-Sup_Fig_10-Unnamed_1

Paper: PMC11950370
